Gene lists read by software from the paper's tables and supplementary files (Rummagene). Names were converted to human gene symbols, whatever the organism studied; row order is not kept.

Genes (565): MIF, NKX3-1, HIP1, PPIF, FAIM2, CD27, PHLDA3, MAP2K5, DNAJC10, SIRT1, FIS1, SIAH2, NGFR, RET, FNIP2, SYVN1, WDR35, FGA, MPV17L, RTL10, EYA1, ARL6IP5, AGT, AGTR2, BAG6, KRT18, MMP9, PLAUR, BMPR1B, SOD1, CSF2, HERPUD1, HSPA1A, CD3E, IVNS1ABP, SGMS1, HYOU1, PRKDC, TGFB2, P2RX4, RELA, BRSK2, ADORA1, PINK1, TXNDC12, BAX, TNFRSF1A, RPS3, DEDD, PAK5, CD38, SGPL1, ERN1, LGALS3, PTGIS, GSTP1, FGF10, EYA3, CASP10, PEA15, CX3CL1, LTBR, FAS, SSTR3, VNN1, PELI3, PTPMT1, CAAP1, ERCC6, BID, BOK, DAXX, YWHAH, RACK1, BMP5, ATP5IF1, TP53, FEM1B, DAPK1, PSMD10, SMAD3, CHEK2, MAPK7, TAF9B, PIDD1, CTSC, NCK2, YWHAG, PARK7, GATA4, TNFAIP3, ZNF205, BAG5, MAPK9, STYXL1, MAPK8IP2, GSK3B, CTTN, FYN, HDAC1, SLC25A5, MUC1, TFPT, IKBKE, LY96, PARP1, UBE2K, DAPK2, BCL2L11, ITGA6, IL4, PRODH, AVP, CAV1, IFI27, ZNF622, SEPTIN4, IGF1, HINT1, CDKN1A, GDNF, TMBIM6, TPT1, NOX1, MYBBP1A, DAP, HIF1A, YWHAB, BAG3, EP300, YWHAQ, P2RX7, TMEM102, THBS1, IL20RA, CEBPB, BRCA1, CHCHD10, COL2A1, SIAH1, ZNF385B, SCG2, CUL1, ELL3, GFRAL, ACKR3, HTT, MAZ, CYP1B1, BIK, APPL1, PDK1, CREB3, CASP2, IFI6, DELE1, TMC8, ENO1, ATP2A3, TGFBR1, FAIM, CX3CR1, IL33, NUPR1, FAM162A, MCL1, TGFB1, TP53BP2, TFDP1, PRELID1, INCA1, ITM2C, BECN1, NHERF1, RHOT2, TRAP1, BCAP31, ITGAM, PPM1F, PRDX2, BMP4, PPP1CA, DDX3X, ATF4, TRAF2, CASP3, BCL2A1, FBXW7, JUN, DNM1L, CUL2, DAPL1, ERP29, TNFRSF1B, DEPTOR, NFE2L2, GHITM, RPS6KB1, BCL2L1, INS, SGPP2, PPP3CC, BCL2L10, KRT8, EPO, DDIT3, NR4A2, BDKRB2, DCC, NGF, SORT1, SLC35F6, CUL4A, MFF, HIPK1, IFI27L1, RTKN2, TMEM161A, DIABLO, NOL3, AIFM1, PTH, DBH, AKT1, BCL10, IL1B, P4HB, HMOX1, PTPN1, PIK3R1, IL7, BIRC6, SERINC3, LGALS12, TLR3, GGCT, CRIP1, GSDME, IL6R, RIPK1, FGFR3, SERPINE1, AATF, ZSWIM2, MNT, DEDD2, POLB, MLLT11, PPARD, STK25, CTH, CRADD, TFDP2, FBH1, GPER1, GSKIP, PRKN, IFI16, MUL1, RBCK1, IL19, TNFSF10, MLH1, SNW1, TRIM39, PTTG1IP, CASP12, BLOC1S2, BMF, DNAJA1, PTPN2, CSNK2A1, RPS27L, CD44, RNF186, PLSCR3, MSX1, LRRK2, MAPK8IP1, TMEM109, DDX5, XBP1, RPL11, NME5, ANXA6, MKNK2, YWHAE, TYROBP, IFI27L2, TP73, TNFSF12, KDM1A, CUL3, DAPK3, PLEKHF1, FAF1, SIVA1, MAGEA3, TNFRSF25, BCL2L2, DAB2IP, TMEM14A, SELENOS, TICAM1, BAK1, ICAM1, POU4F2, ZMYND11, STK24, NONO, HRK, FASTK, PAK2, SHH, TIMP3, G0S2, TMEM117, FASLG, GRINA, ATP2A1, NDUFA13, TRADD, CTNNA1, FIGNL1, ARHGEF2, CD70, PTEN, ARRB2, STK11, ZC3HC1, NFATC4, RIPK3, ING5, UBE4B, SCN2A, PDCD10, FZD9, PF4, TICAM2, PDK2, TERT, GATA1, PDIA3, PYCARD, GNAI3, PIAS4, DPF2, ACVR1, MAPK8, CASP8AP2, QARS1, PPP1R13B, JAK2, RB1CC1, E2F2, PSEN1, ZDHHC3, CRH, CFLAR, JMY, FSTL1, ZNF385A, NBN, CLU, ERN2, NANOS3, KITLG, SELENOK, ATF3, RAF1, BCL2L12, PERP, SRPX, BNIP3L, TNFRSF12A, PCGF2, PAWR, TCF7L2, ABL1, YWHAZ, RFFL, ITPR1, HRAS, AEN, ARMC10, CXCL12, CD5, SENP1, RPL26, ATM, SP100, CDKN2D, SRC, COA8, TRIAP1, SFRP1, HIP1R, USP28, APAF1, ING2, ERBB3, MELK, PRKCD, HNRNPK, S100A9, YBX3, HYAL2, DDIT4, INHBB, SH3RF1, TNFRSF10B, TRIM32, BBC3, CD14, DAP3, TPD52L1, STK4, CIDEB, DDIAS, PLAGL2, BRCA2, FGB, SST, TNFRSF10A, FGG, UBQLN1, FXN, BCL2L14, MAP3K5, GPX1, DIDO1, NOC2L, CCAR2, CYLD, MOAP1, CASP4, PPP1R15A, HSPA1B, PSME3, VDAC2, CIB1, MAEL, BNIP3, BCL3, SKIL, RRP8, PTPRC, PMAIP1, IL2, FGFR1, HSPB1, UMOD, WNT4, PML, PPP3R1, CDIP1, TLR4, AR, CREB3L1, CASP8, POU4F1, HGF, MSH2, NLE1, NDUFS3, TRAF7, EYA4, LCK, HIC1, MARCHF7, RNF183, HMGB2, IFNG, CD28, TMBIM1, CHAC1, MDM2, CASP1, TOPORS, E2F1, CD74, IL1A, TRAF1, RB1, MSH6, TAF9, GZMB, GABARAP, STX4, PDX1, UACA, CSNK2A2, SCRT2, ASAH2, CASP5, EPHA2, DYRK2, WWOX, BCL2, IL12A, PHIP, URI1, EDA2R, TP63, USP47, SHISA5, NACC2, HTRA2, SFPQ, BTK, ACVR1B, INHBA, TRIB3, NOG, NMT1, SFN, CCK, SNAI1, YAP1, SFRP2, GSK3A, PRKRA, ERO1A, UNC5B, FHIT, GCLM, MADD, BDNF, UBB, STRADB, CD24, S100A8, STK3, NOS3, CASP9, NCK1, PDPK1, ITGAV, PPP2R1B, EIF2AK3, TNF, DDX47, TM2D1, SOD2, RPS7, PPIA, FADD, BCLAF1, SNAI2, PDCD5, PDCD6, GNAI2, PARP2, TNFRSF10C, HIPK2, ACAA2, TIMM50, EYA2, PRKCA, CUL5, RHOT1, OPA1, BAD, RNF34, RNF41
Column: peerj-13-19359-s001.xlsx-Sheet1-apoptosis

Genes (50): BAK1, GSDME, GSDMD, NLRC4, GPX4, IRF2, BAX, IL18, IRF1, CASP4, TNF, CASP9, GSDMB, IL1B, NLRP7, CYCS, GZMB, CASP3, TP53, IL1A, GSDMA, CASP5, SCAF11, NOD1, PLCG1, NLRP2, GSDMC, TP63, CASP8, CASP1, CHMP2A, CHMP4C, AIM2, NLRP3, CHMP4A, ELANE, CHMP7, NLRP1, TIRAP, PYCARD, NLRP6, NOD2, CHMP3, CHMP6, HMGB1, PRKACA, IL6, CHMP2B, CASP6, CHMP4B
Column: peerj-13-19359-s001.xlsx-Sheet1-pyroptosis

Genes (86): CD44, NFS1, PEBP1, MAP1LC3C, MAP1LC3B, MT1G, PCBP2, SLC39A14, AKR1C2, PTGS2, HSBP1, PROM2, STEAP3, GLS2, ALOX5, TF, SLC11A2, CBS, GOT1, G6PD, PRNP, SLC3A2, ACO1, ABCC1, CHAC1, TFRC, AIFM2, EMC2, ACSL5, RPL8, ACSF2, GCLM, HMGCR, FDFT1, CP, ATP5MC3, SLC7A11, HMOX1, BACH1, DPP4, FANCD2, VDAC2, PGD, MAP1LC3A, NFE2L2, ACSL4, FTL, PCBP1, HSPB1, PHKG2, AKR1C3, ACACA, ACSL1, ACSL6, SAT1, GCLC, ATG7, SLC1A5, AKR1C1, SLC40A1, VDAC3, CYBB, ZEB1, NOX1, OTUB1, FADS2, NQO1, CARS1, FTMT, ATG5, CRYAB, LPCAT3, ALOX15, NCOA4, ALOX12, FTH1, SQLE, GPX4, GSS, CISD1, KEAP1, SLC39A8, CS, SAT2, TP53, ACSL3
Column: peerj-13-19359-s001.xlsx-Sheet1-ferroptosis

Genes (439): ATP6V1G1, TNFRSF10B, HTT, PTPN22, KAT8, POLDIP2, STAT5A, GLUD2, CHMP2A, VPS35, MAP1LC3C, LAMTOR4, IKBKG, AUP1, VPS26B, WDR24, FAS, BIRC2, PIK3R2, GBA1, TRIM34, ATP6V1D, GPR137B, PIP4K2A, DRAM2, TSC1, TRPM7, MCL1, TRIM13, SHARPIN, RAB3GAP2, RUFY4, RRAGD, STAT2, DHRSX, NOD2, PRKACA, KIF25, LEPR, TSC2, STBD1, TMEM39B, TNF, VPS13D, ATG101, CHMP6, ZBP1, PHF23, MAP1LC3A, TPCN2, TLR4, TRIM5, SCFD1, BMF, MAP1LC3B, CHMP5, IFI16, CTTN, WDR81, LAMTOR2, ZMPSTE24, PIK3C3, FOXO3, AIFM1, ABL2, CYLD, WDR6, BAG3, FASLG, EXOC7, LRRK2, RNF152, GSK3A, SNX5, IFNAR2, HAX1, SPTLC2, TMEM150A, UFC1, LACRT, FOXK2, UFL1, ATP6V1C2, ATP6V1E1, ATG13, TRIM8, RAB3GAP1, BCL2L11, DEPDC5, RALB, IFNGR1, NLRP3, VPS26A, MLKL, CDK5R1, RAB39B, TRAF5, ATP6V1C1, DDRGK1, SUPT5H, ATG7, MTM1, SNCA, TRIM65, JAK3, CFLAR, ATP6V0A2, MTCL3, CYBB, MET, USP21, PGAM5, C9orf72, EXOC8, RBCK1, TMEM150C, TLR3, LARP1, PRKAB1, USP30, PJVK, STAT5B, HUWE1, TBC1D14, DNM1L, SLC38A9, RUBCN, SH3BP4, MTMR4, IRGM, EEF1A2, RNF41, ATP6V0B, LAMTOR5, CLU, TMEM150B, UFM1, PRKD1, FZD5, FTH1, RNF5, SMG1, IL10, EXOC1, ATG2A, PLK2, USP36, MAPK8, RETREG1, PIK3CA, RRAGB, GPR137, DAP, ATG14, DRAM1, GATA4, BCL2, OSBPL7, ACER2, CAPNS1, CHMP4B, UVRAG, PRKN, LAMP1, ELAPOR1, FADD, TICAM1, FEZ1, SPATA2, PSAP, SPTLC1, ZKSCAN3, MTCL1, TBC1D25, SVIP, CASP3, MFN2, TPCN1, STING1, DAPK3, ALOX15, TAB3, KEAP1, UBQLN1, TRIM22, RIPK2, SNX6, TP53, BOK, TIGAR, PRKAG1, ORMDL3, TRIML2, FAF1, MTOR, NEDD4, IFNAR1, EEF1A1, FTL, EP300, MAPT, BID, MID2, ATP6V0E1, CHMP1A, LRSAM1, TMEM59, FLCN, TMEM39A, BNIP3L, ATG5, EPM2A, TNFRSF10A, USP13, ATF6, SREBF2, XIAP, DDIT3, IRF9, TRIM38, IL4, IL10RA, EIF2AK4, WASHC1, TNFSF10, CLEC16A, NPRL2, NPC1, ATP6V0A1, ATP13A2, CISD2, TLK2, WIPI2, IL1B, VDAC2, ATP6V0C, QSOX1, SYNPO2, TFEB, ERN1, RRAGA, PIK3C2A, MAP3K7, ATP6V1H, TREM2, SCOC, PRKAG2, IL33, STAT3, MTCL2, PIP4K2C, MTDH, EXOC4, TNFRSF1A, FEZ2, DEPP1, FBXL2, TBK1, TAB2, TRIM68, DAPK1, DAPK2, ADRB2, ATP6V0D1, DAPL1, ATG2B, TRAF2, RRAGC, UCHL1, SREBF1, ATM, RB1CC1, CTSA, CALCOCO2, HSPB8, ATP6V1B2, BIRC3, EIF2AK2, HMGB1, RASIP1, MTMR9, MFSD8, ATP6V1G2, KDM4A, HIF1A, TRIM21, WAC, FOXK1, PARK7, EIF4G1, GFAP, TP53INP2, MTMR8, VPS13C, HDAC6, PIK3CB, IFNGR2, SIRT2, PINK1, NOD1, RAB7A, CAPN1, GSK3B, ATP6V0E2, LAMTOR3, ATP6V0D2, FYCO1, STAT1, PARP1, IL1A, PIP4K2B, VPS4A, TSPO, SEC22B, BAD, CHMP4A, PLEKHF1, ROCK1, GNAI3, RIPK1, USP10, UBQLN2, MAPK15, KAT5, SQSTM1, MT3, STAT4, USP33, PRKAG3, TRIM14, SMPD1, ADRA1A, PYCARD, NCOA4, PIM2, TP53INP1, STUB1, TEX264, LAMP2, CAMKK2, ZC3H12A, UBA5, FBXW7, MAPK3, HTRA2, STK11, CHMP7, RETREG3, LGALS8, CHMP2B, TNFAIP3, EIF4G2, PHB2, GLUD1, BECN1, HSPB1, SMCR8, AMBRA1, PRKAA2, SIRT1, VDAC3, FBXO7, IFNB1, UBQLN4, ABL1, HSP90AA1, ERCC4, LAMP3, AKT1, CAMK2B, OPTN, MLST8, FOXO1, CDK5, PLK3, NRBP2, HTR2B, HMOX1, GOLGA2, TYK2, HGF, PRKAB2, TRIM27, ITPR1, SNRNP70, KLHL3, KDR, LAMTOR1, CSNK2A2, PPIA, GAPDH, ATP6V1A, JAK1, MTMR3, PPID, LEP, MEFV, PRKAA1, BNIP3, SESN2, HERC1, NLRP6, CPTP, PLA2G4A, CLN3, SESN1, RIPK3, HSPA8, NUPR1, VDAC1, LZTS1, DCN, WDFY3, IFNG, TRADD, TRIM6, CHMP4C, WDR41, SESN3, STAT6, RNF31, ATP6V1E2, KLHL22, SNX32, TOMM7, TRIB3, BAX, CASP8, CAPN2, JAK2, GPSM1, RMC1, RAB8A, RPTOR, PAFAH1B2, CASP1, ULK1, RHEB, SH3GLB1
Column: peerj-13-19359-s001.xlsx-Sheet1-autophagy

Genes (14): PDHB, DLAT, SLC31A1, DLD, LIAS, CDKN2A, MTF1, FDX1, LIPT1, GLS, GCSH, ATP7B, PDHA1, ATP7A
Column: peerj-13-19359-s001.xlsx-Sheet1-cuproptosis

Genes (6): RNF146, MIF, OGG1, ADPRS, HSPA1A, AIFM1
Column: peerj-13-19359-s001.xlsx-Sheet1-parthanatos

Genes (12): ATG5, UVRAG, CDH1, ATG7, MYH14, CDC42, BECN1, RUBCN, RHOA, RNF146, CTNNA1, CYBB
Column: peerj-13-19359-s001.xlsx-Sheet1-entotic_cell_death

Genes (7): CAMP, ELANE, MPO, MMP1, PADI4, MIA, SLC8A1
Column: peerj-13-19359-s001.xlsx-Sheet1-netotic_cell_death

Genes (218): NPC2, ARSB, CTSW, PPT1, CLNK, LGALS9, BLK, GATA2, CTSD, HYAL1, PLEKHM1, CLTC, CD63, HMOX1, RAC2, GALC, SYK, ACP2, ARSA, KXD1, NEDD4, GCC2, PIK3CG, GGA2, AP3B1, SYTL4, SCARB2, CLTA, LAT, CTSK, S100A13, CPLX2, PIP4P1, SGSH, NAGA, LAPTM4A, HSPA8, SORT1, GBA1, AP4E1, ABCA2, CTSH, ATP6V1H, AP3B2, CD68, CBL, CTSB, FES, FGR, GALNS, ATP6V0B, MILR1, PIK3C3, CTSV, TCIRG1, KIT, HPS6, AP3S2, CTSG, AP1M2, HEXB, VAMP7, BLOC1S2, LRRK2, ATP6V0D2, FLCN, MYH9, SQSTM1, ADGRE2, DEF8, MAP1LC3A, TMEM106B, SNAPIN, AGA, ENTPD4, PSAP, SPAG9, VAMP8, RAB3A, ASAH1, GLB1, AP4B1, HDAC6, SMPD1, AP1S2, RAB7A, GAB2, RUBCNL, FTL, AP1G1, AP4S1, UNC13D, FERRY3, VPS33A, MANBA, GGA1, PTGDS, LAMP3, CLN3, PPT2, BORCS5, IL4, STXBP2, NDEL1, MRGPRX2, ATP6V0A2, ATP13A2, LAPTM4B, SORL1, ATP6V0A4, ARL8B, BTK, IDUA, HGSNAT, LAMTOR1, PLEKHM2, GNPTG, GM2A, RAB34, HEXA, CD84, MAN2B1, MCOLN1, IGF2R, LAPTM5, ATP6V0D1, KIF1B, IDS, SNAP23, ZFYVE16, ATP6V0A1, LAMP1, ARSG, PIP4K2A, PIP4K2B, CLTB, TPP1, PSAPL1, SUMF1, PLA2G3, MT3, IL13RA2, AP1M1, DNASE2B, CTSE, M6PR, SNX16, CD300A, TSLIG3A, AP3M2, MAP6, SLC11A1, CHGA, AP3M1, SNX4, NEU1, FTH1, SLC11A2, GUSB, CTSS, CTSA, PTGDR, ARF1, SPHK2, ACP5, CTSF, MFSD8, ATP6V0C, GLA, GAA, CTSZ, ABCB9, IL13, CTSC, CTSL, FER, DNASE2, AP3D1, HGS, STXBP1, CTSO, AP1S3, IL4R, LIPA, LAMP2, NPC1, NAGLU, AP1S1, ATP10B, VPS4A, AP1B1, GGA3, NCOA4, NAPSA, AP4M1, NAGPA, LGMN, CLTCL1, FOXF1, PDPK1, NR4A3, FUCA1, PLA2G15, LAT2, GNPTAB, TFEB, SLC17A5, BLOC1S1, BORCS6, PIK3CD, CLU, GNS, AP3S1, CLN5, LYN, CD164, VPS33B, CTNS
Column: peerj-13-19359-s001.xlsx-Sheet1-lysosome-dependent_cell_death

Genes (6): CA9, RELA, IKBKG, IKBKB, CHUK, NFKB1
Column: peerj-13-19359-s001.xlsx-Sheet1-alkaliptosis

Genes (8): GAPDH, CHML, SYNM, STAB1, SEPTIN3, PINK1, COL5A3, SCARB1
Column: peerj-13-19359-s003.xls-Sample_Setup-Unnamed_6; peerj-13-19359-s003.xls-Amplification_Data-Unnamed_3; peerj-13-19359-s003.xls-Results-Unnamed_4; peerj-13-19359-s003.xls-Melt_Curve_Raw_Data-Unnamed_6; peerj-13-19359-s003.xls-Melt_Curve_Result-Unnamed_3

Paper: PMC12045267
